Source: Rummagene, which extracts columns of genes from supplementary tables. Genes are given as human symbols even where the study used another organism, and not in the table's order.

Genes (8): CMTM8, CMTM3, CMTM6, CMTM2, CMTM5, CMTM4, CMTM1, CMTM7
Column: cbm-17-528.nxml--Gene
Caption: **Table 1**  Characteristics of CMTM family membersCMTM1CMTM2CMTM3CMTM4CMTM5CMTM6CMTM7CMTM8

Paper: PMC7476098
